Source: Rummagene, which extracts columns of genes from supplementary tables. Genes are given as human symbols even where the study used another organism, and not in the table's order.

Genes (19): ADARB1, AP1S1, BMP2, DLL3, EGFR, EPHA5, FERMT1, FEZF2, KIFC2, LPL, MTHFD2, SERPINF1, SOX11, SOX4, STOX2, TIMP4, TMEFF2, TMEM100, YWHAB
Column: mmr-12-02-1884.nxml--Grade_II
Caption: ten up- and downregulated DEGs at each grade were listed by their FC value (**Table I**)  Top ten down- and upregulated differentially expressed genes in grade II, grade III and grade IV glioma samplesPRCDKIAA1324LKCNIP2PPP2R2BTGFAARHGEF4C10orf84DPY19L2P2TMEM16EPLCL2TOP2AIGFBP2PTX3hCG_1815491POSTNEGFRMEOX2NNMTRRM2IBSP

Genes (17): BRSK1, BTBD9, CACNB3, CELF6, EGFR, ENTPD4, GFOD1, LPL, MAFK, MEF2C, PBK, RRM2, SEC61A2, SOX11, TIMP4, TMEM100, TOP2A
Column: mmr-12-02-1884.nxml--Grade_III

Genes (18): ANO5, ARHGEF4, EGFR, ELAPOR2, FAM204A, IBSP, IGFBP2, KCNIP2, MEOX2, NNMT, PLCL2, POSTN, PPP2R2B, PRCD, PTX3, RRM2, TGFA, TOP2A
Column: mmr-12-02-1884.nxml--Grade_IV

Paper: PMC4464167
